Gene lists read by software from the paper's tables and supplementary files (Rummagene). Names were converted to human gene symbols, whatever the organism studied; row order is not kept.

Genes (5): CSPG4 SPRED1 CD59 PTPRS PROCR
Column: jci-134-176851-s116.xlsx-Figure_8D-Unnamed_0

Paper: PMC11563687
